Source: Rummagene, which extracts columns of genes from supplementary tables. Genes are given as human symbols even where the study used another organism, and not in the table's order.

Genes (23): ACYP1, C2CD4C, CLEC16A, DOC2A, FDPS, FLOT1, FLOT2, FXYD6, MSRB2, PSMD13, PSMD2, PSME3, RHEB, S100A6, SGTB, STX7, TKT, TSN, TSNAX, UBE3A, UCHL5, WARS1, YARS1
Column: 41380_2022_1484_MOESM9_ESM.xls-SupplementaryTable9-Supplementary_Table_4_Table_of_proteins_from_Fig_4E_and_their_subcellular_localization_in_the_human_protein_atlas
Caption: nucleus were elevated in tissue of mUBE3A-Iso3 knockout mice (+12.8% and +28.4%, respectively) (Fig. **S9**)  Supplementary Table 9

Paper: PMC9135630
